Gene lists read by software from the paper's tables and supplementary files (Rummagene). Names were converted to human gene symbols, whatever the organism studied; row order is not kept.

Genes (5): DNAH7, PLCH1, TTC7B, ZBBX, ZMYND10
Column: main.nxml-Table_4-Gene

Genes (1835): A1CF, A2ML1, AATF, ABCA13, ABCA3, ABCA5, ABCB1, ABCC1, ABCC10, ABCC6, ABCD1, ABCF1, ABCF3, ABCG1, ABCG8, ABHD8, ABI2, ABL1, ABL2, ABR, ACACA, ACAD10, ACAN, ACLY, ACO1, ACOX1, ACSL3, ACTB, ACTG1, ACTN2, ACTN3, ACTN4, ACTRT1, ADAM22, ADAM29, ADAM32, ADAMTS1, ADAMTS10, ADAMTS12, ADAMTS16, ADAMTS17, ADAMTS18, ADAMTS3, ADAMTS6, ADAMTS7, ADAMTS9, ADAMTSL1, ADAMTSL2, ADAMTSL3, ADARB1, ADD1, ADGRB1, ADGRF1, ADGRG2, ADGRG7, ADGRV1, ADSS1, AEBP1, AEBP2, AFF1, AFF4, AGAP2, AGAP3, AGAP4, AGBL5, AGER, AGO2, AGTPBP1, AHCYL1, AHNAK, AHNAK2, AIFM1, AJUBA, AK7, AKAP13, AKT1, ALAS1, ALAS2, ALDH1A3, ALDOA, ALDOB, ALG13, ALG6, ALMS1, ALS2, ALX1, AMPH, ANAPC2, ANGPT4, ANK2, ANK3, ANKFY1, ANKRD12, ANKRD13D, ANKRD30A, ANKRD36, ANKRD6, ANO3, ANO4, ANO8, ANOS1, ANXA2, ANXA4, AOAH, AP1M1, AP2A1, AP3B1, AP3D1, APAF1, APBA2, APBA3, APBB1, APBB1IP, APBB2, APC, APOB, APOBEC3C, APOBEC3G, APOH, ARAP1, ARFGEF1, ARGFX, ARHGAP29, ARHGAP30, ARHGAP4, ARHGAP5, ARHGEF10L, ARHGEF17, ARHGEF18, ARHGEF2, ARHGEF5, ARID1A, ARID1B, ARID2, ARIH2, ARMC5, ARMC9, ARMCX4, ASB18, ASMTL, ASPM, ASPN, ASXL1, ATAD2B, ATG2A, ATL3, ATM, ATMIN, ATOSA, ATP10A, ATP1A3, ATP2A1, ATP2B2, ATP6V0A4, ATP6V1A, ATP7B, ATP8B2, ATP8B3, ATRAID, ATRX, ATXN1L, ATXN2L, AURKA, AXIN2, B2M, B3GNT5, B3GNT8, BAG4, BAG5, BAG6, BAHD1, BAIAP2L1, BAP1, BARD1, BAZ1B, BAZ2A, BCAS3, BCL3, BCL6, BCL9, BEST4, BICC1, BLM, BLOC1S6, BLTP3B, BMP8B, BNC2, BNIP3, BOD1L1, BRAP, BRCA2, BRDT, BRPF1, BRPF3, BRS3, BRWD1, BRWD3, BSDC1, BTBD1, BTK, BYSL, C12orf43, C1GALT1C1, C2orf78, C3orf70, C6, CA11, CA7, CACNA1A, CACNA1B, CACNA1C, CACNA1I, CACNA2D1, CACNA2D3, CAD, CALR, CAMLG, CAPSL, CARD11, CARMIL2, CASC3, CASP8, CATSPERT, CAVIN3, CBL, CBLL2, CC2D1A, CCAR1, CCAR2, CCDC120, CCDC134, CCDC144A, CCDC148, CCDC180, CCDC78, CCDC86, CCDC87, CCND1, CCSER2, CCT5, CCT6B, CD101, CD14, CD244, CD63, CD74, CDC123, CDC25B, CDC37, CDC42BPG, CDC42EP4, CDCA2, CDH12, CDH19, CDH23, CDH9, CDHR3, CDK12, CDK13, CDK14, CDK16, CDK5RAP2, CDKAL1, CDKL5, CDKN1A, CDT1, CELF3, CELSR1, CEMIP, CENPB, CENPF, CEP170, CEP295, CEP295NL, CEP350, CERT1, CFAP54, CFAP57, CFAP61, CFAP65, CFH, CFHR5, CFI, CFP, CGAS, CHAD, CHD1, CHD5, CHEK2, CHN2, CHRM1, CHRM2, CHRNA5, CHUK, CIC, CIZ1, CKAP2, CLASP1, CLCN2, CLEC7A, CLK3, CLMN, CLPB, CLSPN, CLTC, CLTCL1, CMKLR1, CNGA2, CNNM4, CNOT1, CNOT12, CNOT3, CNTLN, CNTN1, CNTN3, CNTN4, CNTNAP2, CNTNAP3, CNTNAP5, CNTRL, COASY, COG5, COL11A1, COL11A2, COL12A1, COL18A1, COL19A1, COL1A1, COL1A2, COL20A1, COL24A1, COL25A1, COL27A1, COL3A1, COL4A3, COL6A1, COL6A2, COL7A1, COL8A1, COMMD3-BMI1, COQ4, CORIN, CORO1A, CORO1B, CPEB4, CPED1, CPN1, CPNE4, CPSF1, CPT1A, CPXM1, CPZ, CR1, CRB1, CRB2, CREBBP, CRTC1, CRTC3, CS, CSE1L, CSF1R, CSMD2, CSMD3, CSNK2B, CSTF2, CTAGE6, CTC1, CTCF, CTDSPL2, CTNNA1, CTNNA2, CTNNA3, CTNNB1, CTNND1, CTR9, CUBN, CUL1, CUL2, CUL4B, CXCL13, CXXC1, CYFIP2, CYP2B6, CYP2U1, DAAM1, DACH2, DALRD3, DAZAP1, DBF4B, DCAF12L1, DCAF6, DCC, DCHS1, DCHS2, DCP1B, DCT, DDI2, DDR1, DDX21, DDX3X, DENND5A, DES, DGCR8, DGKD, DGKI, DGKQ, DHPS, DHRSX, DHTKD1, DHX16, DHX29, DHX57, DHX8, DHX9, DIAPH1, DIAPH3, DIDO1, DIP2B, DISP3, DLC1, DLG4, DLGAP2, DLGAP3, DLGAP5, DMBT1, DMD, DNAAF2, DNAH1, DNAH11, DNAH14, DNAH2, DNAH3, DNAH7, DNAI2, DNAI3, DNAJA2, DNAJB12, DNAJC1, DNAJC14, DNM2, DOCK11, DOCK2, DOK3, DOLK, DPEP2, DPP4, DPP9, DPYSL2, DRC9, DRP2, DSC2, DSCAM, DSCAML1, DSE, DSG4, DSP, DST, DUS3L, DUSP6, DVL1, DYM, DYNC1H1, DYNC1I1, DYNLT2B, DYSF, E2F3, EBF4, ECD, ECE2, ECHDC2, ECT2L, EDARADD, EDC3, EDRF1, EEF1A1, EEF2K, EFCAB5, EGR1, EHHADH, EHMT2, EIF2AK1, EIF3E, EIF4A1, EIF4ENIF1, EIF5, EIF5B, ELAVL4, ELFN2, ELOA, ELOA2, EMILIN2, EML6, ENAH, ENO1, ENO3, ENPEP, EP300, EPAS1, EPB41L1, EPB41L2, EPB41L4B, EPHA10, EPHB1, EPHB2, EPHB3, EPHB4, EPHB6, EPN1, EPPK1, EPRS1, EPS15, EPS15L1, ERBB2, ERBB3, ERBB4, ERBIN, ERCC3, ERICH6, ERN1, ESPL1, ESYT3, EVPL, EXOC1, EXOC3L2, EXOC5, EXPH5, EZHIP, F2RL3, F8, FAAP100, FAM120A, FAM120B, FAM131A, FAM13A, FAM170B, FAM171A2, FAM234B, FAM47A, FAM9A, FANCB, FANCL, FANCM, FAS, FASN, FAT1, FAT2, FAT3, FBF1, FBN1, FBN2, FBN3, FBXL20, FBXO11, FBXO41, FBXO42, FBXW7, FCGBP, FCHO2, FCHSD1, FGA, FGFR2, FKBP15, FLG, FLII, FLNA, FLNC, FLOT1, FLT3, FN1, FNBP4, FOXA2, FOXK1, FOXO4, FRAS1, FREM1, FREM2, FRMD6, FRMPD3, FUBP1, FZD2, GABBR2, GABRG1, GAD1, GAK, GALC, GALNT13, GARIN3, GCM2, GCN1, GCNA, GCNT2, GDI2, GEMIN5, GFRA3, GGT5, GHDC, GHR, GIGYF1, GIPR, GJA9, GLRX5, GLT1D1, GLYR1, GMEB1, GMIP, GNA15, GNAI3, GNAQ, GNAS, GNPTAB, GNS, GOLGA6D, GOLGA6L10, GOLGA6L22, GOLGA6L6, GOLGB1, GON4L, GPAA1, GPCPD1, GPHN, GPKOW, GPR139, GPR158, GPR176, GPR39, GPRASP1, GPRASP2, GPRIN1, GPS1, GRAMD2A, GRAMD2B, GREB1L, GRIA4, GRID2, GRIK3, GRIK5, GRIN2A, GRIN2B, GRIN2C, GRM5, GRM7, GSK3A, GSN, GSPT1, GSR, GSTP1, GTF2E1, GTF2IRD1, GTF2IRD2B, GTF3C1, GTPBP6, GUCY1A1, GUSB, H2AC16, H2AC21, H2BW1, HAP1, HAUS6, HCN2, HDLBP, HDX, HEATR1, HEATR4, HECTD3, HECTD4, HECW2, HELQ, HELZ, HERC2, HERC6, HEXIM1, HGF, HGS, HIBCH, HIF3A, HIVEP1, HLA-A, HLA-B, HLA-C, HLA-DRA, HMCN1, HMCN2, HMGA1, HMGXB4, HNRNPA1, HNRNPM, HOXA4, HP1BP3, HPD, HPS5, HRC, HRH1, HRNR, HSD17B4, HSP90AA1, HSP90AB1, HSP90B1, HSPA12B, HSPA1B, HSPA4, HSPA4L, HSPA8, HSPB1, HSPG2, HSPH1, HTATSF1, HTR6, HTT, HUWE1, IARS2, ICAM5, IDS, IFNAR2, IFNGR1, IFNL2, IGF1R, IGF2BP2, IGF2BP3, IGFALS, IGSF10, IGSF9B, IKBKE, IL1A, IL1RAPL2, IL23R, IL4R, INPP5D, INPPL1, INSR, INTS6L, INTS7, INVS, IPO5, IPO7, IPO9, IQCE, IQCN, IQGAP2, IQGAP3, IQSEC2, IQSEC3, IRF1, IRF2BPL, IRF7, IRS1, ISL1, ITCH, ITGA11, ITGA8, ITGAE, ITGAL, ITGAV, ITGAX, ITGB4, ITGB5, ITIH1, ITIH5, ITPR3, JAG1, JAG2, JAK2, JAKMIP1, JMJD1C, JPH2, JUND, JUP, KALRN, KANSL2, KAT2A, KCNA1, KCNA4, KCNC3, KCND1, KCNH2, KCNH4, KCNH5, KCNQ2, KDM3B, KDM4C, KDM5B, KDM5C, KDM6A, KDR, KEAP1, KHDC4, KIAA0825, KIAA1210, KIAA1217, KIAA1549L, KIAA1671, KIF11, KIF14, KIF17, KIF1A, KIF1B, KIF5C, KIF7, KIT, KLC2, KLF5, KLHDC10, KLHDC7A, KLHL29, KLHL36, KLHL4, KLHL6, KMT2B, KMT2C, KMT2D, KMT2E, KNTC1, KPNA1, KPNA6, KRAS, KRI1, KRT1, KRT14, KRT28, KRT6B, KRT7, KRT83, KRT84, KRTAP9-4, KTI12, L1CAM, L1TD1, LAMA2, LAMA3, LAMA5, LAMB2, LAMC1, LAMC2, LAMC3, LAS1L, LATS2, LDB1, LGALS8, LGR5, LIG1, LIMD1, LIN9, LINGO1, LINS1, LIPH, LMTK1, LMX1A, LONRF1, LPA, LRBA, LRFN1, LRFN5, LRIT1, LRP1, LRP1B, LRP2, LRP4, LRP5, LRP6, LRRC55, LRRC9, LRRIQ3, LRRK1, LRRN2, LRTM3, LTBP3, LYN, MACF1, MADD, MAG, MAGEA3, MAGEB10, MAGEB3, MAGEC3, MAGEE1, MAGEF1, MAGEL2, MAML1, MAML2, MAN1B1, MAP1A, MAP1B, MAP3K1, MAP3K11, MAP3K13, MAP3K15, MAP3K3, MAP3K6, MAP7D3, MAP9, MAPK1, MAPK15, MAPKBP1, MARCKS, MARK1, MARK2, MAST1, MATR3, MB21D2, MBD1, MBD4, MBD5, MBNL1, MCCC1, MCM10, MCM2, MDC1, MDH1, MED1, MED12, MED12L, MED13, MED26, MEF2D, MEGF10, MEGF8, MELK, MEOX2, MEP1A, MET, METAP1, MEX3D, MFAP1, MFSD8, MGAM2, MGAT3, MGMT, MIA3, MICAL3, MIDEAS, MINK1, MIS18BP1, MKI67, MKX, MLC1, MLNR, MME, MMEL1, MMP11, MMP2, MNAT1, MOB3C, MORC1, MPDZ, MPEG1, MPHOSPH10, MPND, MPP7, MPZL1, MRC1, MRLN, MRPL22, MS4A5, MSH4, MST1, MST1R, MT1H, MTDH, MTHFR, MTMR1, MTMR10, MTMR3, MTMR7, MTOR, MUC1, MUC12, MUC16, MUC3A, MUC4, MUC5AC, MUC5B, MUSK, MVB12B, MX1, MXRA5, MYBBP1A, MYBL2, MYBPC2, MYH13, MYH14, MYH2, MYH3, MYH4, MYH9, MYL9, MYLK, MYO15A, MYO15B, MYO18A, MYO5B, MYO7A, MYO7B, MYO9B, MYOCD, MYOF, MYOM2, MYOM3, N4BP2, NAALAD2, NAALADL2, NACAD, NADK, NADSYN1, NALCN, NAT10, NAV1, NAV2, NAV3, NBEAL2, NBPF1, NBPF10, NBPF14, NBPF20, NBPF26, NBPF9, NCK1, NCOA1, NCOA2, NCOA5, NCOR1, NCOR2, NDC80, NDST3, NDST4, NEB, NEDD4L, NEK1, NEK8, NELFA, NELFE, NES, NF1, NFE2L2, NFE2L3, NFX1, NHS, NHSL3, NIBAN1, NID1, NIPAL1, NIPBL, NKAPL, NLGN1, NLRC3, NLRC5, NLRP5, NLRP9, NLRX1, NME8, NMT2, NOD1, NOD2, NOS1, NOS3, NOTCH1, NOTCH2, NOTCH3, NPAS2, NPHP4, NPHS1, NPIPB4, NPTX2, NR1H2, NR2C1, NR3C1, NRCAM, NRXN2, NSD1, NT5E, NTRK1, NTRK3, NUCLEOLIN, NUMA1, NUP155, NUP210L, NUP88, NUP98, NVL, NWD2, NXF1, OAS3, OBI1, OBSCN, OCRL, ODAD1, OFD1, OGA, OGT, OIT3, OLFM3, OR10G7, OR10S1, OR10W1, OR4Q3, OR52L1, OR56A5, OR56B4, OR5M11, OR5M3, OR7G1, OR8K5, OSBPL3, OSBPL8, OTOF, OTUD3, OVCH1, OXR1, P2RX1, PACS2, PACSIN3, PAK3, PALM2AKAP2, PALMD, PAPLN, PAPSS1, PAPSS2, PARD3B, PARPBP, PASK, PATL1, PAX1, PAXIP1, PBDC1, PBRM1, PCDH19, PCDH20, PCDHA1, PCDHA12, PCDHA2, PCDHA5, PCDHA6, PCDHA7, PCDHA8, PCDHA9, PCDHAC1, PCDHB13, PCDHB14, PCDHB15, PCDHB2, PCDHB5, PCDHB6, PCDHGA10, PCDHGA2, PCDHGA7, PCDHGA9, PCDHGB2, PCDHGB3, PCDHGB6, PCLO, PCM1, PCNT, PCNX2, PCSK4, PCSK7, PDE6B, PDGFRA, PDGFRB, PDHA2, PDIA4, PDIA6, PDK1, PDLIM1, PDLIM5, PDP1, PDS5B, PDSS1, PDZD7, PDZRN4, PEDS1, PELI3, PELO, PER2, PERM1, PES1, PEX11A, PEX7, PGAP1, PGM2, PGR, PHACTR4, PHC2, PHEX, PHF1, PHF12, PHKA2, PHLDA2, PHRF1, PIDD1, PIEZO1, PIGK, PIGN, PIGX, PIK3C2A, PIK3C2B, PIK3CA, PIK3R1, PIK3R4, PIKFYVE, PINK1, PIP5K1C, PKD1L1, PKDREJ, PKHD1, PKHD1L1, PKN2, PKNOX1, PKP3, PLA2G6, PLAA, PLBD1, PLCB3, PLCG1, PLCH1, PLCL1, PLD5, PLEC, PLEKHG1, PLEKHG7, PLEKHN1, PLK2, PLXNA1, PLXNB2, PLXNC1, PLXND1, PML, PNISR, PNLDC1, POLA1, POLD3, POLR1B, POLR1G, POM121, POM121C, POM121L12, PON3, POTEB3, POTEH, POU2F1, POU4F1, POU4F2, POU4F3, POU6F1, PPA2, PPEF1, PPIH, PPIL4, PPM1J, PPP1R12A, PPP1R16B, PPP1R1C, PPP1R26, PPP1R3A, PPP2R5C, PPP6R1, PRAG1, PRAMEF2, PRDM15, PRDM7, PRDM9, PREP, PREX1, PRKAR2A, PRKCA, PRKCD, PRKCI, PRKCZ, PRKD1, PRKDC, PROM2, PROS1, PRPF38B, PRPF8, PRR14L, PRX, PSEN1, PSG9, PSME3, PSME4, PTBP1, PTCHD4, PTEN, PTGES3L-AARSD1, PTK2B, PTPN11, PTPN14, PTPN21, PTPN22, PTPRB, PTPRQ, PTPRT, PUS1, PUS7, PWWP2A, PXDNL, PYGL, PZP, QRICH2, QTMAN, QTRT1, RABGAP1L, RABGEF1, RAD18, RAD21, RAD50, RAD54B, RAD54L2, RAG2, RAI1, RANBP2, RANBP6, RAPGEF2, RAPGEF5, RAPGEFL1, RARG, RARS2, RASIP1, RB1, RB1CC1, RBBP6, RBBP7, RBBP8, RBFOX1, RBM14, RBM20, RBM33, RBM39, RBP3, RBPMS, RECQL5, RELA, REPS2, RESF1, RET, REV3L, RFC1, RFX7, RGPD3, RGPD4, RGPD8, RGS3, RHD, RICTOR, RIMBP2, RIMKLB, RMI1, RNF139, RNF168, RNF213, RNF40, RNH1, ROBO1, ROBO3, ROCK2, ROR2, RPGRIP1, RPLP0, RPRD2, RPS7, RRAD, RREB1, RRP12, RS1, RSL1D1, RSRC1, RTF1, RUNX1T1, RUSC1, RYR1, SACK1G, SAFB, SALL3, SAMD4A, SAMD9, SASH3, SASS6, SBDS, SBF2, SCAF4, SCAMP3, SCAND3, SCFD2, SCLT1, SCN7A, SCRIB, SCYL2, SDAD1, SDC1, SDHB, SDK1, SEC16A, SEC23IP, SEC24D, SEMA4G, SEMA5A, SEMA5B, SENP2, SENP6, SERINC3, SERPINA3, SERPINF1, SERPING1, SETD2, SETX, SEZ6L, SF1, SF3B1, SFN, SGO2, SGSM3, SH3GLB1, SH3KBP1, SH3PXD2B, SHANK1, SHC2, SHKBP1, SHROOM3, SI, SIGLEC10, SIGLEC7, SIGLEC8, SIN3A, SIPA1L3, SKI, SKIC2, SKIC8, SKIL, SKOR2, SLAIN2, SLAMF1, SLC12A2, SLC16A13, SLC17A8, SLC18A3, SLC22A11, SLC22A24, SLC25A17, SLC26A3, SLC26A6, SLC2A1, SLC34A1, SLC38A11, SLC44A2, SLC44A4, SLC4A7, SLC52A3, SLC5A11, SLC5A2, SLC6A17, SLC6A19, SLC6A2, SLC9A1, SLC9A7, SLC9D1, SLCO2A1, SLCO6A1, SLFN11, SLIT1, SLIT2, SLIT3, SLITRK1, SLITRK2, SLITRK3, SMAD4, SMAD5, SMARCC1, SMC1A, SMC1B, SMC3, SMG1, SMG5, SMG6, SMS, SNAPC4, SND1, SNRPA, SNX2, SNX6, SOCS6, SORBS1, SORBS2, SORL1, SOS1, SOX11, SOX3, SOX9, SP1, SPAG1, SPAG17, SPAG5, SPAG9, SPATA16, SPATA31A1, SPATA31H1, SPDYE2, SPEG, SPEN, SPG7, SPHK2, SPINK5, SPON1, SPSB2, SPTB, SPTBN4, SPTBN5, SPTLC2, SRC, SRCIN1, SREBF1, SRP68, SRP72, SRPX2, SRRM1, SRRM2, SRRT, SRSF1, SRSF2, SRSF6, SSR3, STAB1, STAG1, STAG2, STARD8, STARD9, STIL, STK10, STK11, STK24, SUPT5H, SVEP1, SVIL, SYCP1, SYDE2, SYNCRIP, SYNE1, SYNE2, SYNPO, SYNPO2L, SYT10, SYT3, SZT2, TACC1, TADA2B, TAF1, TAF1B, TAPBP, TARBP1, TARDBP, TARS1, TARS3, TASOR, TBC1D10B, TBC1D31, TBC1D4, TBC1D8, TBC1D9B, TBX2, TBXT, TCAP, TCERG1, TCF12, TCF20, TCOF1, TCTN2, TECPR1, TEKTL1, TENM3, TERF1, TERT, TEX10, TEX11, TEX14, TEX15, TFRC, TG, TGFBR2, TGM3, TGM4, THAP7, THSD1, TIE1, TIMP1, TJAP1, TJP2, TJP3, TKT, TLE4, TLN1, TMC6, TMC8, TMED9, TMEM131, TMEM132C, TMEM185A, TMEM209, TMEM260, TMEM43, TMEM47, TMEM63C, TMPRSS7, TMPRSS9, TMTC3, TMTC4, TNC, TNFRSF1A, TNFRSF21, TNIK, TNK2, TNN, TNRC6B, TNS3, TNS4, TNXB, TONSL, TOP2A, TOP3B, TOPBP1, TOR1A, TOX, TP53, TP53BP1, TP63, TP73, TPCN1, TPR, TPSAB1, TRA2A, TRAF2, TRAF3, TRAF3IP2, TRAP1, TRERF1, TRHDE, TRIM28, TRIM58, TRIM67, TRIM7, TRIP11, TRIP12, TRMT2A, TRO, TRPM3, TRPM4, TRPM8, TRPS1, TRPV4, TRPV6, TRUB2, TSC2, TSHZ3, TSLIG3A, TSNARE1, TSPOAP1, TSPYL5, TTC17, TTC21A, TTC39C, TTC7B, TTF1, TTI1, TTK, TTN, TUBB2A, TUFM, TUT7, UBAP2, UBE2O, UBE3A, UBE3C, UBQLN1, UBR2, UBR3, UBR5, UBXN4, UEVLD, UGGT2, UGT2B17, ULK4, UMODL1, UNC13D, UPF2, URB1, USH1C, USH2A, USP1, USP11, USP28, USP31, USP32, USP33, USP34, USP4, USP42, USP44, USP8, USP9X, UTRN, UVRAG, VARS1, VAV2, VAV3, VEGFC, VILL, VLDLR, VPS13B, VPS52, VRTN, VSNL1, VWF, WAC, WASF3, WDFY4, WDPCP, WDR20, WDR33, WDR47, WDR55, WDR7, WDR72, WDR81, WDTC1, WNK2, WRAP73, WSCD1, XDH, XIAP, XIRP1, XPNPEP1, XPO4, XPO6, XPO7, XRCC3, XRN1, XRN2, YARS1, YEATS2, YIPF3, YME1L1, YTHDC1, YWHAE, ZBBX, ZBED4, ZBTB21, ZBTB49, ZC3H11A, ZC3H12B, ZC3H12C, ZC3H18, ZC3H3, ZC3HAV1, ZCCHC8, ZEB2, ZFHX3, ZFP14, ZFP62, ZFP91, ZFP92, ZHX3, ZIC3, ZNF12, ZNF160, ZNF189, ZNF214, ZNF229, ZNF236, ZNF268, ZNF287, ZNF318, ZNF329, ZNF334, ZNF347, ZNF37A, ZNF404, ZNF408, ZNF417, ZNF43, ZNF433, ZNF440, ZNF468, ZNF469, ZNF471, ZNF483, ZNF518B, ZNF519, ZNF536, ZNF541, ZNF546, ZNF548, ZNF550, ZNF551, ZNF559, ZNF564, ZNF565, ZNF568, ZNF569, ZNF573, ZNF578, ZNF597, ZNF600, ZNF608, ZNF615, ZNF627, ZNF658, ZNF675, ZNF676, ZNF681, ZNF689, ZNF69, ZNF714, ZNF727, ZNF728, ZNF750, ZNF773, ZNF780A, ZNF804A, ZNF813, ZNF814, ZNF829, ZNF835, ZNF84, ZNF85, ZNF862, ZNF879, ZNF90, ZNF91, ZNF92, ZNF98, ZNF99, ZNFX1, ZNG1E, ZSCAN5A, ZSWIM2, ZSWIM3, ZSWIM4, ZYX, ZZEF1, ZZZ3
Column: mmc2.xlsx-mutation-Driver_genes_associated_with_cervical_cancer

Genes (193): ABCC5, ACKR2, ACOX2, ADISSP, ALOX12, ALOX12B, ALOXE3, AMH, ARHGAP42, ASCL2, ATP1B3, ATP7B, ATP8A1, BCAM, BNIPL, BSN, C19orf25, C1QTNF7, C8orf74, CAB39L, CACNA1D, CBLC, CCDC13, CCDC70, CELSR3, CEP19, CFAP184, CFHR3, CHDH, CMTM7, CMTM8, CNBD2, CTAGE8, CTSO, CYB561D2, CYP27A1, CYP8B1, DACT2, DGKG, DLGAP2, DNAJC15, DOK7, EBLN2, EFHD1, ENOX1, EPHB3, EPSTI1, FAM124A, FAM149A, FBXO36, FBXW10, FBXW10B, FGFRL1, FHIT, FUT4, FUT6, GASK1A, GGT7, GLTPD2, GLYCTK, GPR62, GPR87, GRK7, GSTM1, GSTT2, GSTT2B, GUCY2D, GXYLT2, HEPHL1, HLA-DRB5, IGFBP2, IL17RD, IL20RB, ITM2C, IZUMO4, KCNH8, KCTD6, KIF1A, KIF9, LAP3, LMOD3, LRFN1, LRRC2, LRRC37A, LRRN1, LZTFL1, MAGI1, MDH1B, MICB, MKRN2OS, MLF1, MLPH, MMP1, MPND, MRPL54, MRPS12, MYRIP, NAA38, NAT1, NECTIN2, NEK10, NEK3, NEK5, NIM1K, NKX3-1, NMNAT3, NRTN, NSUN7, OR2A7, OR5P2, OSMR, OXTR, P2RY1, PABPC1L, PARD3B, PCDH7, PDE10A, PGCKA1, PIGX, PLAAT1, PLCL2, PLD1, PPP2R3A, PROS1, PRR22, PSMD8, PSPN, PTPRG, PXMP4, RAB17, RBP1, RHD, RHO, RNASET2, RNF168, RNF222, ROBO2, RP1L1, RPL39L, RPL7, RPS16, RPSA, RTN4RL1, SACK1G, SALL4, SEL1L3, SEMA3B, SIGLEC14, SLC16A14, SLC23A3, SLC35G6, SLC5A10, SLC6A20, SLC9A9, SLIT2, SMCO1, SMIM18, SOX2, SPINT2, SPNS2, SPSB4, STAP2, STK11, SYNE4, TEX15, TIMM50, TLCD2, TM4SF19, TMEM169, TMEM198, TMEM44, TMEM89, TNFSF10, TP63, TRIP13, TRPC4, TTC21A, UBASH3B, VGLL3, VILL, VN1R1, WNT7A, XKR5, ZFR2, ZMYND10, ZNF350, ZNF419, ZNF461, ZNF502, ZNF566, ZNF567, ZNF57, ZNF662
Column: mmc2.xlsx-CNV-Driver_genes_associated_with_cervical_cancer

Genes (192): ABCC5, ACKR2, ACOX2, ADISSP, ALOX12, ALOX12B, ALOXE3, AMH, ARHGAP42, ASCL2, ATP1B3, ATP7B, ATP8A1, BCAM, BNIPL, BSN, C19orf25, C1QTNF7, C8orf74, CAB39L, CACNA1D, CBLC, CCDC13, CCDC70, CELSR3, CEP19, CFAP184, CFHR3, CHDH, CMTM7, CMTM8, CNBD2, CTSO, CYB561D2, CYP27A1, CYP8B1, DACT2, DGKG, DLGAP2, DNAJC15, DOK7, EBLN2, EFHD1, ENOX1, EPHB3, EPSTI1, FAM124A, FAM149A, FBXO36, FBXW10, FBXW10B, FGFRL1, FHIT, FUT4, FUT6, GASK1A, GGT7, GLTPD2, GLYCTK, GPR62, GPR87, GRK7, GSTM1, GSTT2, GSTT2B, GUCY2D, GXYLT2, HEPHL1, HLA-DRB5, IGFBP2, IL17RD, IL20RB, ITM2C, IZUMO4, KCNH8, KCTD6, KIF1A, KIF9, LAP3, LMOD3, LRFN1, LRRC2, LRRC37A, LRRN1, LZTFL1, MAGI1, MDH1B, MICB, MKRN2OS, MLF1, MLPH, MMP1, MPND, MRPL54, MRPS12, MYRIP, NAA38, NAT1, NECTIN2, NEK10, NEK3, NEK5, NIM1K, NKX3-1, NMNAT3, NRTN, NSUN7, OR2A7, OR5P2, OSMR, OXTR, P2RY1, PABPC1L, PARD3B, PCDH7, PDE10A, PGCKA1, PIGX, PLAAT1, PLCL2, PLD1, PPP2R3A, PROS1, PRR22, PSMD8, PSPN, PTPRG, PXMP4, RAB17, RBP1, RHD, RHO, RNASET2, RNF168, RNF222, ROBO2, RP1L1, RPL39L, RPL7, RPS16, RPSA, RTN4RL1, SACK1G, SALL4, SEL1L3, SEMA3B, SIGLEC14, SLC16A14, SLC23A3, SLC35G6, SLC5A10, SLC6A20, SLC9A9, SLIT2, SMCO1, SMIM18, SOX2, SPINT2, SPNS2, SPSB4, STAP2, STK11, SYNE4, TEX15, TIMM50, TLCD2, TM4SF19, TMEM169, TMEM198, TMEM44, TMEM89, TNFSF10, TP63, TRIP13, TRPC4, TTC21A, UBASH3B, VGLL3, VILL, VN1R1, WNT7A, XKR5, ZFR2, ZMYND10, ZNF350, ZNF419, ZNF461, ZNF502, ZNF566, ZNF567, ZNF57, ZNF662
Column: mmc2.xlsx-CNV-Unnamed_1

Genes (39): AATF, ABCA3, ADD1, AK7, ANO4, ATP6V0A4, CLTCL1, DGKD, DST, EPHB6, FHIT, FLNC, FOXO4, GGT5, GHDC, GIPR, GSTT2, HUWE1, IL1A, MDH1B, MED12, MME, NAT1, NLGN1, NR1H2, NRXN2, PEX7, PLCH1, PLCL1, PON3, PTPN11, PTPRT, SLIT3, TBX2, TRHDE, VEGFC, WASF3, WNK2, ZC3H12B
Column: mmc4.xlsx-Molecular_function_MF-Unnamed_8

Genes (15): ADD1, ATP10A, CHN2, COL6A2, EPHB6, F8, FHIT, GIPR, IL1A, MME, NAT1, NR1H2, PTPRB, TBX2, VEGFC
Column: mmc6.xlsx-Sheet1-TG-Drug_interaction

Paper: PMC11616557
